Paper: PMC11647137
Source: Rummagene, which extracts columns of genes from supplementary tables. Genes are given as human symbols even where the study used another organism, and not in the table's order.

Column: mmc1.pdf-1-Immune_score
Genes (15): C1QC, CDK15, F13A1, FOLR2, HLA-DQB1, HPGD, KDR, LGMN, MATN3, MS4A6A, PTGER2, RAMP2, SLCO2B1, TMEM100, WNT2

Column: mmc1.pdf-1-KRT_score
Genes (18): ADAM30, ANO3, ATP2B3, CELF3, CPLX2, FMN2, GP2, INA, KCNC1, KRTAP5-1, KRTAP5-5, PNMA5, POU3F2, SCGN, ST18, TMEM132D, UNC80, ZFP42

Column: mmc1.pdf-1-Immune_Checkpoint_score
Genes (7): CD274, CTLA4, HAVCR2, LAG3, PDCD1, PDCD1LG2, TIGIT
